Paper: PMC12191263
Source: Rummagene, which extracts columns of genes from supplementary tables. Genes are given as human symbols even where the study used another organism, and not in the table's order.

Column: biomimetics-10-00411.nxml-Table_3-Func
Genes (9): ATP5PF, F10, F11, F12, F5, F7, F8, F9, PIPOX

Column: biomimetics-10-00411.nxml-Table_7-Func
Genes (8): ATP5PF, F10, F11, F12, F5, F7, F8, F9

Column: biomimetics-10-00411.nxml-Table_24-Func
Genes (8): ATP5PF, F10, F2, F3, F5, F7, F8, F9
